Paper: PMC12137143 (part 1 of 2)
Source: Rummagene, which extracts columns of genes from supplementary tables. Genes are given as human symbols even where the study used another organism, and not in the table's order.

Column: 41586_2025_8878_MOESM1_ESM.xlsx-Table5-Unnamed_1
Genes (978): RAB27B, WDR62, DHRS4, ATL2, NUDC, MRPL46, CAMLG, DOCK8, GTF2H4, FHIP1B, CIAO2A, AQR, MTPN, PLD1, NOAZFP, ACOX1, DDX23, MRPL15, ACTR6, H1-4, EIF3I, DNM3, KCTD15, ZBTB33, MTFR1, CDC42BPG, NPR1, LZTR1, DPP9, POLR3A, RANBP9, LRRC20, INTS7, DDX39A, NQO2, FBXW11, TP53TG5, TSC22D4, LONP1, RCC1, MTR, CRYZL1, RPP30, TARS3, LAMTOR1, LRRC15, GTF2E2, ELP3, SHOC2, CARS1, SEPTIN6, ARHGEF18, ARL4D, GPX1, MRTFA, APBA3, PPP1R2, FBXL17, ANKRD49, EIF3H, TBL1XR1, PPP1R21, TUT1, LRRC45, TGIF2, CPS1, METTL13, ALKBH5, PAF1, RPP40, MRI1, AKAP9, PRKAR1A, CERKL, WDR44, ITPRIP, CHAF1A, SMAD4, USP10, CDC25B, AATF, KSR1, UQCRC1, LYRM2, KRI1, DAZAP1, GTF3C5, ITGB3BP, SLC39A6, CNST, TAF3, HGH1, DBT, DPYSL4, BORCS6, MLH3, PDE4DIP, ACP1, VMA22, NDN, EIF2AK1, RBMS1, GFOD2, SKIL, NAA35, IKBKB, TRIM35, TAF4, PATL1, MAOA, ADAMTS12, NAPRT, LMX1B, TTLL1, ATP6V1E1, NBEA, NFKB1, GCDH, CLP1, SLC43A3, ATXN7, CENPH, CUL1, CALCOCO2, WRAP53, C1QTNF1, TFAP2D, CLASRP, GLI2, SCAND1, ADD1, SEPTIN11, MPLKIP, DIXDC1, FAM185A, CDK5RAP3, THOC1, RNF187, SERPINB13, RAD21, MYBL2, RIC8B, SRP14, LSMEM2, GEMIN2, PUM2, GPHN, COX7A2L, KCTD10, GPATCH2L, PTPN21, KYAT3, PTTG1IP, CAVIN2, CCDC8, POLK, C18orf21, ARMCX3, RCL1, DTWD2, PARN, CCNT1, TLE3, HAUS1, IKBKG, ID2, MAB21L4, ERH, CYCS, ZBTB9, ERCC6L, ASH1L, ZNF354C, PSMG2, CSDC2, TYSND1, DYRK1A, HDLBP, RMND5A, ELFN2, EIF3M, UNG, LRCH1, ANXA2, TFDP1, KIF5B, FCHSD1, TRIM44, MFN1, CAMK2N2, LURAP1, LMF2, TCEAL9, SPSB3, GFER, ENY2, MIX23, TBC1D2B, ERI3, FAM120A, GMEB1, BCL9L, WASHC4, MAP4K2, EXOC8, VWCE, ANLN, GTF2H1, RAB6A, EEF1A2, NR3C2, USP22, SNAPIN, AJUBA, UBAC1, GTF2H3, TM2D3, SPIN4, PTAR1, HSPA8, ZDHHC17, PROX1, PSMG4, POLR2C, BLZF1, LAMTOR5, HSPA1L, BAG3, CHI3L1, PRPS1L1, CSRNP1, GPATCH2, FGF1, STRN, RP9, ZNF114, RAB25, RNF25, DCP2, FAM86B2, SYNCRIP, SNX27, MAP3K6, MBNL1, MTIF2, CEBPZ, CPSF4, SNX18, FBXO4, TRPM4, N4BP2L2, SLC75A1, MCL1, RABL6, EIF3D, ATP6V0A4, AKAP7, KANK2, GTF2A1, RAB20, HIKESHI, RIPK2, ZMYM1, ATL3, FST, TMEM94, INF2, MTHFD2, STX12, NELFCD, ETV6, CST6, TSC22D2, STRIP1, MIOS, WDR81, SKI, TRERF1, AKAP11, DDAH2, RAB8A, DIS3, RPAP3, SNAPC1, NSDHL, TAF6, RRAGC, HSPB8, CLSPN, CRIPTO, GABPB1, PPARGC1B, POLR3H, SUDS3, RAB15, EIF3B, POLR2E, GABARAPL2, TJAP1, CEBPZOS, SH3BGRL2, TSN, POP5, YY1, RTCB, CEP63, STAG1, PITPNM1, NCOA4, GLUL, MCRS1, ARHGEF40, GIT2, CNNM1, AK6, DHRS12, BCL2L12, IFT81, STMN1, BABAM1, MYRF, TOMM20, VTA1, AKAP5, CDA, BEGAIN, LARS1, JUNB, SEC23B, PSMG1, GNAS, KDM3A, WDR77, GPC4, RALGAPA2, CPEB4, ZFYVE9, PRAME, HSPH1, TOM1, AP2A1, AP2A2, CDCA5, POP4, JUN, ZSCAN9, BORCS8, DENND10, SPRYD7, GTF2I, MAX, GOPC, ZKSCAN4, CDK5RAP1, CDC34, ATP6V1D, MAEA, TOMM22, CENPI, CA10, BRCA2, ARL14EP, TXLNA, PDK2, MRPS10, ATP6V0C, GPN1, ITCH, DSN1, LSM7, AP3S1, DGKA, HSF1, ST6GALNAC5, CPE, TOLLIP, TIAM1, FGF11, CSTF1, ENTREP3, E2F6, DUSP22, CTC1, DNAJC2, RNF114, LRWD1, ERCC3, GFOD1, CYB5B, LSM3, MVB12A, TMSB4X, POLR2L, CHUK, ATP6V0D2, CNOT11, SDC2, POP7, KCTD13, AP1B1, LPAR1, MNAT1, MRPL39, SF3B5, DDX1, CENPT, MAPK8IP3, TRAF6, UBE2D3, RRAS2, TXNL4A, GIGYF2, PSME3IP1, NUF2, EIF3G, MTO1, IQSEC1, FBXO46, FBXO5, TRRAP, NCKAP1, RABL2B, LSM4, HBQ1, INO80, KMT2E, MTDH, TOPORS, CYLD, NEMF, DROSHA, NME4, GCSH, HSPBP1, NOTCH3, HSPA4, SIRT5, OPTN, ERGIC2, ATF2, GFPT2, DCAF1, VANGL1, ZNF689, KDM5A, KDM2A, MAPKAPK5, RAB6B, GART, PRKAR2B, PPP1CC, OSBPL2, EAPP, STK38, DPH6, ZNF627, PRDX3, SEPTIN3, IL7R, SPCS1, MLF1, TENT4A, BLOC1S4, TSLIG2, KCNAB1, INTS10, ZNF444, CD63, ESRP1, CAMKK1, IFNLR1, STX8, COQ9, ZNF217, NXPE3, MEMO1, NOB1, CENATAC, LARS2, HIF1AN, RPP14, SNUPN, SPATA20, SLMAP, CTSL, MYH14, HADHA, RPP25, DYNC2I1, ZNF35, LECT2, CLNS1A, PACSIN1, GEMIN7, LEO1, ING3, P3H2, NARS2, POF1B, JUND, NUDT8, PRKAA2, PMF1-BGLAP, SMOC1, DYRK4, STK24, NUP88, MCEE, RGS3, ITGB1BP1, NFRKB, UBE3A, EFTUD2, CLINT1, NELFB, ACTR10, CTSC, FCHO1, DNAJB6, MRPL48, TGFBR3, STRN3, RRAGB, GMEB2, GNG2, IREB2, OSBPL10, RMDN2, PCDH1, DBR1, COL12A1, AUTS2, MYO1E, GSK3B, NXN, HAUS2, CEP57, STIP1, NACA2, IRF9, TGS1, RUVBL1, BTF3L4, ARPC1B, ITSN2, FTSJ1, ZC3H7A, UQCC1, UBE4A, LSG1, MICAL3, TAF7, SKIC3, PJA1, ZFAND2B, RPP25L, COMMD9, TCEANC2, NT5DC3, ECSIT, CPNE5, AIFM1, ANKRD52, RUNX2, SCAI, PPIL3, SMC1A, SEC24B, NEU3, LAT2, DHRS2, MARS1, LDAF1, SEPTIN4, FBRSL1, EIF1AD, SNX25, PCGF5, PDF, SRP54, PLXDC2, TRIM33, HCFC2, ARHGAP29, DECR2, GPN3, HMGN4, DPYSL2, STAT5A, CLDND1, MRPL52, SSBP2, SH2D4A, TRAK2, PDPK1, SCLT1, BMPR1A, EPB41L3, ATP13A1, ADAM15, STX16, POLB, CLTC, BLTP3A, ATXN7L3, CCDC102A, IFT38, MPG, AHCYL2, ZSCAN31, GOSR2, FCHSD2, PLEKHO1, CENPN, FBXW2, SLU7, RPS6KA5, POT1, IFT25, BRD8, MIER2, BTRC, PRMT5, JARID2, GPSM2, CCNDBP1, MTNAP1, KANSL1, SIN3B, GOLGA2, FGFR1OP2, TCF3, PDE1C, RAVER1, BAG1, DTWD1, OSBPL8, MPP7, SMTN, PPP1R3D, WDR7, RUNX1, IVD, TMUB1, CHD5, MAGED2, AP3S2, HSD17B11, CEP85, WDR26, MAFF, IFT57, ZNF446, C9orf78, TSLIG3B, RPS24, PCP4, CCDC9, EPRS1, NCAPH, HADHB, MDM4, NAP1L5, DBNL, CDYL, USP37, RPS6KA4, BRD7, RAB11FIP1, TECPR1, GDI2, PRKACB, SARAF, HSPA2, CRYGS, FOXN3, RDH14, CSTF3, DECR1, SDF4, UTP6, TAF7L, ARMC8, LAMTOR2, RO60, CLTA, GMFB, POLR3K, CERCAM, NOL10, RANGRF, INTS6, INHA, MAPK13, ZNHIT1, PSME4, COMMD1, DCAF8, POLR2B, MAPK11, CCDC9B, ARPC3, SYTL2, MYO10, CRCP, SARDH, KPNA6, UBE2D2, BTBD9, SYCE1, ATP6V1C1, APLP2, KIF2C, TASOR2, CHMP1B, SDCBP, GCFC2, ACTL6B, ACBD6, STAG2, APP, TCF12, CNNM3, DDX11, HMG20B, STAT1, SF3B3, USP32, TSR3, KDM1A, BLMH, MSI1, PCDHAC2, TADA2A, UBE2R2, SYDE1, ANKS3, WDR33, MDM2, ERCC5, HSF2, OSBP2, NEFL, ARID5B, TSEN2, SETDB1, ACSL1, PRPS1, WIPI2, PHKA2, DCAF5, NELFA, GSK3A, MTUS1, CD33, RAD23B, ZNF213, ANKRD13D, ARHGEF26, GID8, ITPKC, RAD23A, BLOC1S3, PSMB4, THOC5, SNTB2, TAF5, ZNF281, GALNT9, EPC1, SMURF1, KRIT1, COA7, ABTB1, HSPA4L, EXOSC5, SF1, POLR1D, MB21D2, CDC42EP4, POP1, ATF7IP, CREB5, DRC11, VARS1, MOV10, CEP72, CTSV, EIF3J, POLE2, PHF21A, LAPTM4A, UBE2E2, TOMM5, KNL1, NEIL2, WSB1, EPS15L1, NUP35, ERAP1, FOSL1, NUP188, MSTO1, EIF3K, EIF3CL, GTF2E1, NUDT3, USP54, RCOR1, ARMCX1, KANSL3, SDC4, TADA3, RAN, RPAP1, ACOT8, ATP6V1A, TCEAL1, LMAN1, MPO, SMAD2, EDRF1, LSM1, DMBT1, RPAP2, EXOSC7, SEC24C, TCP11L2, HDAC3, LRRN2, GNB2, ARPC1A, ZNF8, GXYLT2, STX7, BTBD1, PHLDB3, ARPC5, CSTF2T, KPTN, ID1, DUSP16, PSME3, NFE2L3, STN1, GNB4, CCAR2, MDP1, DOK4, TACC1, ALDH1L1, PPP1R16A, CBLB, PVR, IFNGR1, KIF20A, APBA2, ANXA9, INPP5J, KIAA0232, POLR2H, MTMR7, THOC2, TADA2B, ARNT, SYTL4, AIP, GSKIP, TERF1, AGRN, QARS1, DNAJB4, ITPA, GLG1, TRIM28, GLIPR1L2, PITPNM3, FLII, PPP6R3, SEPTIN7, NOTCH2, LAMTOR4, SCRN1, FBLN5, ZSCAN18, CENPQ, CDK7, CENPO, SPC25, FBXO11, ARK2N, COIL, PRKACA, ATP13A3, RTKN2, STARD3NL, MRPS21, ARL13B, PLEKHO2, NRBF2, TNNC2, POGK, ATF7, EPC2, WDR70, PRPS2, PIH1D1, STX6, SPAST, TNFAIP1, SKIC8, GLB1, EXOSC2, WDFY2, TBC1D2, IQGAP2, RASSF3, DIP2B, CGGBP1, POLR2I, METAP1, FBXL19, KPNA5, NELFE, CDK9, PPP1R10, BCAS3, ADD2, FKBP15, HEXIM1, RELB, INTS12, CERT1, GRAMD1C, NUP42, GOLGA3, P2RX6, PHAF1, BRCC3, IQCJ-SCHIP1, ATP6V0A2, COMT, FLOT2, PPP6R2, ARID4B, GORASP1, POLR3D, OSMR, USP28, IFT70A, BIRC2, BAG6, DDI2, S100A4, MRPS18B, PMS2, GNL1, GID4, MYH10, PIK3CA, SHPRH, TGIF1, TXLNG, TAF5L, POLR3F, HOMER2, ARHGEF12, TBL1X, CD44, PDHA1, EIF3C, MIS18A, THOC7, RNF220, NUP37, VAMP4, CLEC16A, CBX5

Column: 41586_2025_8878_MOESM1_ESM.xlsx-Table5-Unnamed_2
Genes (960): CREB5, SPRYD7, POLK, EIF3I, UNG, TXLNA, ZNHIT1, SPATA20, PLIN2, MNAT1, IL7R, FOSL2, DPP9, KDM5A, SKI, MRPL39, AUTS2, HBP1, CCDC9B, SSBP2, SLC7A11, LRRC28, WIPI2, CLEC16A, ACTR8, APBA3, ARPC5, TTLL1, PPP1R3D, ARPC1A, HSPA2, RAD21, PARN, MEMO1, GID4, THOC2, RAVER1, ELP3, EPS15L1, STX7, CENPI, POLR2H, NAA35, FST, USP32, CERT1, ZNF223, PRKAR2B, LSMEM2, LAMTOR4, WRAP53, CTC1, CYCS, KNL1, CCNDBP1, DDX11, SARDH, USP7, TYSND1, GTF3C5, FCHSD2, KIF20A, HMGN4, SARAF, RAB8A, GSKIP, SCGB2A1, FAM86B2, BLZF1, LSM1, SIRT5, SYTL4, INTS10, SEPTIN3, TCEAL9, CARS1, WDR44, ADD1, TTC39B, TANK, EXOSC5, ARPC3, ZSCAN18, WDR54, MRPL52, USP10, RNF34, MDM4, SYTL2, TRERF1, TCF4, EEF1A2, ATF7, SNUPN, RNF220, TBC1D2B, INTS12, TM2D3, APLP2, PCGF5, CERKL, TOMM22, NEUROG3, RPS6KA6, KCTD12, MTIF2, WDR81, PITPNM3, MIOS, SEPTIN4, GXYLT2, CDH24, ARRB2, DPYSL3, FBXO4, RALGAPA2, GOLGA2, GNB4, ASH1L, RAB15, TAF6, TENT4A, MPP7, NAP1L5, ITGB1BP1, ERCC3, SEC24B, SMOC1, RAB6A, MDM2, TUT1, SMURF1, UBE2E2, SDCBP, ZBTB20, KCTD13, TADA2A, HSPA4L, ARPC1B, COA7, NSDHL, AFTPH, RNF114, TRIM35, MTDH, ZNF800, VTA1, CENPQ, KDM1A, EPC1, PPP1CC, ZNF35, DDX1, ATP6V1D, PAF1, ZMYM3, OIP5, BORCS8, SPIN4, CENATAC, FIP1L1, FKBP15, TIAM1, TAF3, SLC35F6, ATP6V1E1, GEMIN2, JUNB, CERCAM, RNF187, POLR2I, YY1, SCEL, SF3B3, CSTF1, USP28, ERCC5, ID1, SYNJ1, KRI1, RTCB, PSMG2, ARK2N, TRPM3, ADAMTS12, STAT5A, P3H2, FCHSD1, SRP54, INHA, CD63, IFNLR1, SRP68, MAP4K2, TGFBR3, CPM, MIS18BP1, POLR1D, PHF21A, TRIM11, MLF1, KIAA0232, TSEN54, MIS18A, WASHC4, IREB2, GPATCH2L, TAF4, CEP72, FBXL19, TAF1, YPEL5, FBRSL1, RIPK2, CEBPZOS, WDR77, STRN3, KCTD10, MTPN, PLEK2, BLTP3A, ARMCX3, ABTB1, TSLIG3B, TCEANC2, TAF7, EIF3G, SLX4IP, FBXO46, INTS6, CRIPTO, RPP30, USP54, PSME3IP1, ZBTB25, NOB1, FAM185A, STRN4, WDFY2, HSPB8, MTUS1, CST6, SELENOM, WDR62, SHPRH, POT1, PRDX3, DDX39A, CA10, MYO19, ITPRIP, PDP1, NAPRT, MSTO1, IFT38, SLF2, TNIP2, MRTFA, POLB, ATP6V1C1, PAK3, UQCC3, UBE2R2, SCRN1, KPNA6, NELFA, NUP42, PMS2, HADHA, ATP6V1A, ZNF8, NPC1, KANSL1, TBC1D2, LSM3, COIL, MPO, UCHL5, GPC4, GPATCH2, STX12, ZFYVE9, PRAME, DYRK1A, ZNF217, AK6, C9orf78, MTNAP1, GTF2H1, MBNL1, TERF1, LSM4, MPLKIP, LRCH1, TSEN2, DDI2, FGFR1OP2, POP7, SEC24C, THOC1, CHD5, SYDE1, TARS3, MIER2, RTKN2, AKAP11, SCAI, PMF1-BGLAP, RPP25, ZNF496, MIGA2, NARS2, LRWD1, LRRC15, ZNF451, RUNX2, RHOT2, BLOC1S4, TRIM44, RCOR1, SUSD6, PTPN21, ZNF576, RAB11FIP1, TGS1, CNOT12, POLR2L, PRPS1, NRBP2, BCL2L12, CSDC2, RNF166, SIN3B, NUP37, SCAMP4, MARS1, HSPBP1, DSN1, NACC1, INTS7, POLR2C, KLHL7, EIF3M, WRNIP1, TMUB1, ZNF274, TAF5L, POLR2E, NELFCD, MOV10, PMEPA1, MRPL48, SH3BGRL2, PPP1R2, RPP40, AP2A2, INPP5J, TRIM28, USP3, SYN2, LDB2, RNF25, EEF2KMT, HSPA4, IQSEC1, CLASRP, ZNF608, TP53, MCC, G6PD, TMSB4X, ZSCAN9, ENTREP3, YEATS4, TADA2B, SLMAP, ING3, AP2A1, ZNF398, METTL13, NUP188, DUSP22, PCDHAC2, RP9, DCAF8, GORASP1, NBEA, KANSL1L, PHLDB3, GNL1, TALDO1, CHI3L1, LONP1, TCEAL1, PDHA1, SNAPIN, JARID2, CST3, POLR3A, STMN1, ATXN7, STAT2, PSMG1, MAPK11, WASHC5, GNB2, PHAF1, CDK7, SRR, NRBF2, STARD3NL, SURF2, E2F6, ZNF263, SPAST, EXOSC2, KIF2C, PRRC2B, NUDC, PDE4DIP, ACTR10, CEP63, TEN1, RECQL5, SDC4, POF1B, NEIL2, UBA3, IFT70B, GMEB1, SERPINB13, MEPCE, GTF2I, OSBPL10, CPEB4, MDP1, RAN, CRYZL1, OSBPL2, IFT25, NPR1, DNAJC2, TGIF1, ZC4H2, PATL1, PER2, PITPNM1, LAT2, MRPS27, PPT1, ZC3H7A, STX8, NME6, NUF2, POLR2B, INIP, ZBTB9, PRR11, CCAR2, DECR2, CNNM1, RAB6B, LMX1B, RPS6KA4, UTRN, THOC5, EIF3CL, TTC5, GID8, SKP1, EIF3B, GLIPR1L2, MIX23, PLEKHO1, TAF7L, GART, FOSL1, OSMR, CYLD, MYO10, MAX, GOPC, TMCC3, CAMLG, LAMTOR1, ERH, ARMC8, NXN, ZKSCAN4, SF3B5, TLE3, TBPL1, BLMH, WDR7, EIF3H, PLXDC2, AP3S2, NUP88, ARHGEF26, RO60, GIT2, HIF1AN, KCTD15, RUVBL2, POP1, CNNM3, BRD8, TXNL4A, KSR1, RABL2B, ARID5B, ATF7IP, USP37, N4BP2L2, ZNF213, LPAR1, KDM2A, MICAL3, ZNF689, GFPT2, EXOSC7, ITCH, DDAH2, HOMER2, ACP1, CCDC102A, TNIP1, TSR3, UBAC1, TGIF2, DPH6, WBP11, MAFF, KANK2, RRAGC, CBX5, TAF8, TRIM33, DTWD1, PSME4, PUM2, MTHFD2, GTF2H4, TRMT61B, CSTF3, COX7A2L, CNOT11, TSHZ2, NACA2, SKIC3, LRRC45, RAB27B, MYO5A, HSD17B11, GFOD2, EHBP1L1, RNF115, UBASH3B, AIFM1, WDR33, PPP6R3, VWCE, COMMD9, MLH3, LZTR1, SLC39A6, IFNGR1, GCSH, EIF3D, DPYSL2, TOM1, LRRC20, MAEA, HSPA1A, NFE2L3, PRKX, PTAR1, VARS1, PPP6R2, FBXO11, LAMTOR2, FBXW2, POLE2, STN1, NOAZFP, ACOT9, ESRP1, PUM1, ATXN7L3, GMFB, PKN1, IKBKB, P2RX6, RCL1, OPTN, SLC43A3, SPC25, GMEB2, FHIP1B, DNAJB6, TOPORS, SMAD4, APP, AKAP7, CHTOP, KPTN, ERAP1, NEU3, IFT70A, TNFAIP1, COMT, LURAP1, RASSF3, SMC3, SNX18, CSRNP1, IRF9, MRPL46, MTCH2, SCAND1, MRI1, RIC8B, SNX27, SIKE1, MCEE, ATP13A1, RTKN, RANGRF, ARHGAP29, SNTB2, MTR, SPSB3, KPNA5, TUSC1, INF2, CDC34, TRAK2, LMF2, LARS1, TP53TG5, MVB12A, MAPK8IP3, ATG12, ZFAND2B, HAUS1, VAMP4, ARL14EP, WSB1, PRKAA2, SMAD2, RPAP1, PSMB4, ITPKC, SELENOF, GCDH, RDH14, MEF2D, WDR13, GCFC2, FLII, WDHD1, TRRAP, TBKBP1, POLR3H, PHKA2, RAB20, GTF2A1, NUDT3, GOLGA3, ZNF444, RPS24, ITGB3BP, MPHOSPH6, NOTCH3, UBAP2, CCNT1, LSG1, RUNX1, GFOD1, RAD51C, ZMYM6, PRMT5, ATL3, SEPTIN8, CHMP1B, STAT1, MPG, RPS6KA5, PPARGC1B, TAF5, DDX23, DUSP16, SEPTIN6, VTI1B, DHRS12, UBXN2A, UQCC1, SLC38A9, NEFL, RAD23B, NOTCH2, SNAPC1, PIH1D1, DECR1, LSM7, ACTL6B, CSTF2T, DBNL, KYAT3, SUCLG2, NXPE3, TTF2, UQCRC1, ZDHHC17, TNNC2, QARS1, TFDP1, IFT57, RPAP2, ACOX1, TBL1X, VANGL1, PLCD3, CHAF1A, PCP4, DCAF5, CENPO, TRPM4, SKIC8, ATP6V0C, POLR3F, MB21D2, GMFG, HSPA8, STX6, DMBT1, DHRS4, TSN, IVD, GNAS, UBE2D3, NELFB, MAP3K6, ENY2, MCRS1, TRNAU1AP, TXLNG, RABL6, CLTCL1, IFT81, NDN, BEGAIN, STK38, TOMM5, MTFR1, ARHGEF12, TAF1B, ADD2, STX16, RNF13, SRP14, PDPK1, BRCC3, VMA22, PROX1, SMTN, GLB1, MTO1, SUDS3, MAPK13, PICK1, LECT2, DNAJB4, PRMT1, TASOR2, BCL9L, YJU2B, LRRN2, ZNF622, RRAGB, SPCS1, PVR, KMT2E, PHF20, CPE, PRKACB, BORCS6, MAOA, CCDC9, CTSV, SMC1A, FCHO1, CDC42BPG, POLR3D, CEP85, MYO1E, AP1B1, CTSC, STRN, CD33, BTF3L4, RAD23A, VHL, BAG1, SDC2, ADSL, BMPR1A, UBR7, EDRF1, DROSHA, HSPH1, RGS3, RNASEH1, TJAP1, PCDH1, GNG2, ZNF627, TRO, MRPS10, THOC7, PJA1, TBL1XR1, HADHB, KIF5B, ATP6V0A4, PRKAB2, SEPTIN7, SLC1A3, STRIP1, ERCC2, FLOT2, TMEM94, RELB, HSF1, WWC1, KANSL3, HTRA2, MLLT1, CDC42EP4, TSC22D4, APBA2, STAG2, DGKA, ADD3, DNM3, TSC22D2, DPYSL4, KCNAB1, RANBP9, MSI1, RMDN2, PRPS1L1, CCDC8, TDRD3, RPAP3, BAG6, HIKESHI, LYRM2, GTF2H3, METAP1, MYRF, CHD1, ZFYVE16, CCDC82, FOXN3, GRAMD1C, GPSM2, AATF, SYCE1, XRN1, LMAN1, CPS1, PPP1R16A, CENPN, PDK2, FGF11, ZNF446, EIF3K, YKT6, MYBL2, SKIL, TCF3, EXOC8, NOL10, TADA3, ATP6V0D2, WDR6, S100A4, RPP25L, C18orf21, SNX25, NFKB1, MFN1, CENPT, NME4, UBE2H, CAMK2N2, FBXO5, NT5DC3, DIP2B, ACTN4, PPP1R10, WDR26, FBXW11, NUDT8, ANLN, ITSN2, POLR3K, GSK3B, NFRKB, BTBD9, IKBKG, ZNF638, NELFE, UBE3A, EIF1AD, EAPP, TACC1, STIP1, GIGYF2, SDF4, ZBTB33, DCP2, ELAVL2, NCKAP1, UBR5, RBMS1, LAMTOR5, OTUD5, OSBP2, GFER, POGK, RCC1, UBE2I, TUBGCP5, SYNCRIP, CDK5RAP1, UBE4A, MAPKAPK5, PDS5B, WDR70, LAPTM4A, GPRC5B, SHOC2, AGRN, PUSL1, SCLT1, TRIM4, RRAS2, SF1, USP22, FBXL17, FTSJ1, MRPS21, NCOA4, EIF2AK1, TOLLIP, POP5, GTF2E2, URI1

Column: 41586_2025_8878_MOESM1_ESM.xlsx-Table6-Supplementary_Table_6_Unexpected_assemblies_and_their_subunits
Genes (975): RAN, CSNK2A1, FBXL17, KIF20B, MDN1, ZSCAN20, CENATAC, GIT2, NFKB1, TRMU, RCOR2, NUP88, MAP3K7, ZCCHC8, PITPNM3, BTBD1, STIP1, DCTN3, RAB12, NECAP2, TRIM11, POLE2, INTS4, SRR, INTS3, VGLL3, PDCL, JADE1, SARDH, MTG1, MAX, PRX, NRDE2, TRIM4, ARNT, TYSND1, HOMER2, UTP20, CAMLG, SIK2, HNRNPA2B1, BCL2L11, HSPH1, GABARAPL2, PRKX, WDR70, HGH1, ANKRD49, RAD51C, UBXN2A, DBF4, ABI2, DEDD, URGCP, SCAI, KCTD13, LARP1, TNFAIP1, NOC2L, NLRP2, MBNL1, RNF13, ANKRD11, CNKSR3, USP3, CDC25B, CNST, DOK4, TCEANC2, PAK3, GLCE, CUEDC1, MAPKAPK5, SUSD6, NBEA, PABIR1, BTRC, USP27X, TBP, SYCE1, RCL1, TTLL4, MICAL3, BORCS6, PFDN2, MSL3, UQCRC1, TRNAU1AP, HNRNPL, WDR7, RCC1, PLOD2, FOSL1, RALY, KNL1, APBA3, NEIL2, KMT2B, PATL1, ZNF274, HIF1AN, LSM1, BOD1L1, EXOSC4, CLTA, LSM3, TSG101, RNF34, FBXW2, LIMD1, DNAJB4, CHD1L, ZBTB25, SIRT5, MAP4K2, IREB2, NOTCH3, LSM4, LURAP1, SMURF1, KRI1, KCTD15, CD2AP, TRMT61B, DOK2, IFT57, RBM7, USP20, KIF2C, MAPK8IP3, UBA3, NUP42, CRIPTO, PPT1, PCK2, KEAP1, CDA, GMEB1, BLMH, POLR3A, AIFM1, TAF4B, DCP1B, WASHC1, BAG3, GDI2, NOAZFP, PPP1R16A, RNF25, LYPD1, RECQL5, GOSR2, SERPINB13, HDGFL2, FKBP15, GNB4, PTCD3, ZNF263, CCDC9, CST3, POLK, CEP57, TDRD3, CLTCL1, PUM1, RNASEH1, SNX30, TARS3, MAOA, FNTA, MFGE8, ZNF397, SMG5, LAT2, MAPKAPK3, CNNM3, WWP1, GTF2I, LRRC20, ASH2L, SERTAD4, TBL1X, MTHFD2, ESRP1, CCDC117, DROSHA, PAAF1, ITCH, COMT, TUSC1, DNAJB6, CIBAR1, TANK, HRAS, GPX1, PCDH1, DAZAP1, PSMB9, MYH15, SUPT20H, GPATCH2, PPP2R3C, TLNRD1, RNF166, PPP2R3B, ARL4D, APTX, TENT4A, TNIK, IQSEC1, RPA2, ETV6, CTSV, IVD, UBE2I, ZMYM4, ATN1, COQ9, ADAM15, NEDD4, CDK7, RPP25L, ZSCAN31, OSMR, TGIF1, H1-4, KIAA0232, RAB8A, ZG16B, RRAS2, NME4, USP7, RCBTB1, USP10, CBLB, GTF2E1, PVR, TUBGCP5, RALGAPA2, MSI1, POLR3H, PCDHB5, RP9, MRI1, ABCF3, FOXK2, MRPL36, ARL14EP, STX8, NUF2, DDX24, HINT3, BIRC2, ATXN7L1, TNIP1, ZNF638, CNOT11, SSX4B, RC3H2, PHLDB3, OSBP2, CLEC16A, GEMIN2, LSM14A, KCTD8, IKZF2, FBLN5, TSHZ2, RAD23A, PCP4, TOP3B, HAUS1, BCL2L12, MRPS10, CDC42EP4, COL12A1, UBE2E2, NOA1, BLOC1S5, P2RX6, CDCA4, QKI, RFC1, USP51, LRRN2, COIL, PIK3CD, KAT7, FAM185A, CCDC90B, WLS, LRRC45, ZNF446, PSMG2, WDTC1, TNPO2, HCFC2, KDM6A, ATXN7L2, SLC2A3, TAF7L, GCSH, HNRNPR, FOXP4, MPO, SAFB, WDR6, PNKP, TNIP2, PRR14, NEU3, MAP3K6, DUSP16, BMPR1A, FOXRED1, PFDN1, ZNF500, ATP6V1C2, LRWD1, DBT, NRP1, KCNAB1, ITSN2, TOPORS, DNAJC7, APBA2, PTAR1, MAST4, PDK2, AMPH, CPEB4, ZFR, TCEAL1, SLF2, TECPR1, SUPT16H, ZNF213, RUNX1, GEMIN7, PRAME, P3H3, POGK, CSTF2T, NT5DC3, FCHSD2, MSL1, WDR54, PCDH18, KDM2A, RELB, PER2, G6PD, LRCH1, IFNLR1, RPS8, OTUD5, FBP2, INTS7, ABTB1, POLR2I, PRICKLE1, ATP11A, CA10, GRK6, IKBKE, DYNLT4, SWSAP1, ZSCAN18, GPC4, VARS1, UBE2H, MRTFA, MRFAP1, DPP9, BRCC3, NUP188, AHNAK, AJUBA, SDF4, DSN1, MCEE, MLH3, DDX39A, LEO1, DDAH2, G3BP1, PPP1CC, NXPE3, DNAJC11, LRRC15, TTC4, GTF2A1, SDCBP, ERAP1, OPTN, KLHDC8B, FBXL19, HIRIP3, ALCAM, SLC38A9, MYH14, MEMO1, BABAM1, PGBD2, TAF8, MMP2, AP1B1, CREB5, ZNF576, SPAST, SNX27, AKAP5, INHA, CLPP, PDCD5, AURKB, CEBPZ, PMS2, ZNF689, PBX3, UBAP2, TTC39B, PBX2, SYTL4, NOB1, RTCB, GPN3, CTIF, RPS10, NPR1, WDFY2, IRF2BP1, TP53TG5, SLC25A13, TJAP1, NUDT3, CLDND1, NAA50, TASOR2, KCTD10, RGS3, METTL13, ZNF398, RPL7L1, SYN2, DPYSL3, ACBD6, UBE4A, ABCA2, LDAF1, TOLLIP, SLITRK3, PAF1, FIP1L1, KHDRBS3, SMAD2, LZTR1, SERTAD2, WBP11, DHRS2, ENTREP3, EIF1AD, PRMT1, E2F6, DCUN1D5, INPP5A, GTPBP3, ADNP2, URI1, ANKRD13D, BCAT2, C1orf226, P3H2, STAT5A, TRAK2, SYTL2, PCDHA6, TYMP, DST, SHOC2, CLINT1, IFNGR1, GFOD2, INTS14, GOLGA3, EME1, PFDN5, MRAS, MSTO1, PHLDB1, ING4, TOM1, WASL, LOXL1, ZMYM6, NDN, TMEM94, DSCC1, EIF4ENIF1, DHRS4, BCKDK, SULT2B1, SF3B3, GTF2E2, SH3BGRL2, KPTN, ACOT8, PLXDC2, PHF21A, SMAD4, SNX9, CAPZB, DMBT1, GOPC, IQSEC2, MAPK3, DDX23, CERCAM, RHOT2, NR3C2, DPYSL4, CDCA7L, NME6, LECT2, FBXW11, EIF4E, ZC4H2, TXNL1, AKAP7, PKN1, LMAN1, PRPS1, PDHX, NAA35, WRNIP1, PCGF1, RPA1, PRDX3, FGF1, RANGRF, AK1, HSPA4, GFOD1, STX12, BCOR, N4BP2L2, L3MBTL2, ADCY5, ZSCAN9, STRIP1, PALB2, CSTF1, SLIRP, RRAS, UBR7, MAGED2, RAC1, TRPM4, TSLIG3B, BANP, GLI2, SPIDR, TXLNA, WDCP, BRCA2, CAPZA2, NMD3, QSER1, WSB1, EPN1, SAFB2, TIMELESS, DGKA, WDHD1, RAD23B, DCAF1, MYO5A, CARS1, CTSH, ANXA2, GFPT2, ARL13B, TWF1, FBXO5, TRPM3, LSM7, SNX25, HNRNPUL2, PHKG2, PLIN2, CERKL, EXOC4, AQR, INTS12, PSMB10, LTBP2, MPLKIP, GPSM2, ERH, ATP11B, NCOA4, CDC34, MYO10, KMT2C, MPG, MTPN, CYC1, XPO6, FARSB, FTSJ1, NCOA6, BTF3L4, APLP1, GTF2IRD1, STK38, SYNCRIP, TFAP2D, CCDC102A, NCAPD2, ARIH1, PPP6R2, CYB5B, SCRN1, MOV10, OSGEP, ATF2, MAPK11, RMDN2, LARP4, UQCC3, NAP1L5, TBPL1, MAPK13, EXOC8, ZNF114, MYRF, PSME3IP1, STK24, RYBP, TUBG2, POMT2, DPYSL2, HADHA, AMDHD2, BMS1, PSME3, UBE3A, FAM120A, BRD7, GLUL, DCP2, PPARGC1B, PRRC2B, ZNF696, C18orf21, SP100, RAP1GDS1, POLB, RPS6KA4, GGNBP2, EPS15L1, HNRNPA3, ANKRD52, LRP2, FLOT2, LACTB, PSME4, IER5, GPN1, CSTF3, TRIM68, ZNF8, FBRS, ID2, MITD1, CENPT, GFER, TRIM33, SMTN, SH3BP1, P4HA1, PSMB8, RBMXL1, TGS1, PRKAR2B, EDRF1, RNF114, RO60, DNAAF2, HSPB8, ZNF462, TRIM35, SPAG1, RNF220, C1QTNF1, VBP1, DCTN6, NUP37, ZNF451, HMGN4, NOTCH2, SPRYD4, PNKD, FBXO4, PDHA1, SLC7A11, PITPNM1, KDM3A, SET, PLEK2, ZNF496, SLX4IP, C9orf78, CENPF, TXLNG, HMCES, GLIPR1L2, PLEKHJ1, CTR9, FBXO46, EAF1, PRR11, TADA1, RASSF3, APP, ACOX1, CGGBP1, ZNF800, AK6, TM2D3, CTSC, STMN1, KLK6, SPIN4, RALYL, IER2, SLC35F6, SARAF, PPM1G, TCF3, BEGAIN, RBM11, GABPB1, DCTN2, PDCL3, TRERF1, FLII, PRKCI, CDK9, MBTD1, CCDC9B, GPATCH2L, MLF1, ZNF223, IWS1, FBXL12, NARS2, PHKA2, ASH1L, POT1, TMCC3, NPC1, SNUPN, FABP3, PCDHB14, MTCH2, INTS10, PLEKHO1, CPNE5, ACTR6, MTERF4, FOXK1, SSBP2, CRYGS, LSMEM2, RUNX2, STX7, TMUB1, PDCD2L, LYRM2, PLCB2, DHRS12, MEIS2, SPC25, TBC1D2B, XRN1, COL16A1, ITPA, TCF4, POF1B, CFDP1, SLC1A3, GTPBP6, CNNM1, UBXN8, TGIF2, AIP, GLG1, PJA1, CPE, USP54, KMT2E, PDGFD, MIX23, RNF20, ZBTB20, SLC39A6, NRBF2, ATAD5, NUMA1, SGO1, MAB21L4, GSK3A, MFN1, EVA1B, TBKBP1, ANK3, SHB, RPS6KA5, SCO2, EIF4G1, HDLBP, PCDHGB4, ALKBH5, CLTC, SERBP1, NFU1, KIF20A, MYCBP, GCDH, APLP2, ANXA9, GOLGA2, ARMCX1, SELENOM, CCDC106, ORC4, PCDHGB2, XRCC1, TNNC2, ENSA, EEF1A2, FOSL2, KMT2A, NIT1, HSPBP1, CRACD, NAPRT, DKKL1, FOXJ2, ZNF106, PMF1-BGLAP, SRSF3, TERF1, ELL2, NAV2, RAVER1, MIGA2, VWCE, BHLHE22, PPP1R2, DHX40, TRIM28, AFF1, NCKAP1, ARHGEF12, ELFN2, DNAJC2, CDC7, NTPCR, WIZ, MRE11, HADHB, ACTR1B, BLZF1, APLF, RNF216, ATP13A3, WWC1, PPP1CB, GTPBP8, ADRM1, ITPKC, INF2, SYDE1, SKIC3, ZNHIT1, CARMIL1, ZNF622, LIG3, TXN2, METAP1, RPS6KA6, BORCS8, TMSB4X, KCTD12, OLFM1, ZNHIT3, ALDH1L1, DIXDC1, NUDC, AAGAB, CDK5RAP3, P3H4, DNM3, RPAP2, DCAF5, COX7A2L, DDI2, LSG1, ZFYVE9, HSPD1, MAFK, PPP6R3, MCC, HBP1, UBR5, ARHGEF40, SCAND1, BTBD9, TUT1, AAK1, MTDH, PCGF3, CHD5, TTF2, PICK1, UQCRQ, DOCK8, ATXN7, YKT6, SELENBP1, STAG2, ECSIT, PSMG4, SLC43A3, COA7, CAMKK1, NQO2, UQCRC2, RAB27B, ZFYVE16, KANSL1L, GON7, CSRNP1, IKZF4, AKAP11, DUSP22, CSDC2, NFX1, NUP54, GTF3C5, INPP5J, HIKESHI, GMEB2, DTWD2, BRAF, LRPPRC, ENO3, AGO3, ERI3, YJU2B, RPS19BP1, MPP7, FCHSD1, PURG, COLGALT1, ADAMTS12, TNKS, UBAC1, ZNF354C, CAP1, HSPA4L, PCIF1, CCNL2
